Paper: PMC8478642
Source: Rummagene, which extracts columns of genes from supplementary tables. Genes are given as human symbols even where the study used another organism, and not in the table's order.

Column: 41375_2021_1263_MOESM3_ESM.xlsx-NB-Unnamed_1
Caption: PCs from MM patients taking the Gencode v27 annotation as reference [7]. We identified **1**  Supplemental data 1
Genes (55): ACSM3, ADARB2, ADD2, ARID5B, CCR7, CD5, CLEC17A, CLEC4A, CLIC3, CLNK, CR1, DACT1, DIPK1B, DPPA4, DSP, ENG, FDCSP, FUT7, GPR18, GPR82, HAPLN3, HS3ST1, IL4I1, JADE3, KCNC3, KCNG1, LCN10, LILRA4, LRRC25, MEGF6, MOB3B, MYO7B, NCR3, NETO1, P2RY14, PDE7B, PGM2L1, SCIMP, SCML4, SESN3, SRBD1, ST6GALNAC3, STEAP1B, TGFB1I1, TIPE2, TNFRSF1B, TNNT3, TRPC1, TSSK3, ZBED2, ZCCHC18, ZKSCAN7, ZNF112, ZNF502, ZNF578

Column: 41375_2021_1263_MOESM3_ESM.xlsx-CB-Unnamed_1
Caption: PCs from MM patients taking the Gencode v27 annotation as reference [7]. We identified **1**  Supplemental data 1
Genes (68): A4GALT, ACBD7, ACKR4, ARHGEF39, ASRGL1, ATP6V1G3, BACE2, BCL7A, BMP3, BMP7, CD82, CENPA, CRACD, CYP39A1, DOK7, DRC10, DSCC1, E2F1, ECEL1, EIF5A2, ERCC6L, FAM110A, FAM194C, FAM81A, FBLN5, FBXO43, GPR18, HECW2, HEMGN, HES6, IGF2BP1, KCNK12, KIF4A, KLHL29, LIN54, LMCD1, MACROD2, MEGF11, MFHAS1, NEIL3, NLRP4, NMU, POC1A, RDM1, RIMS2, RMI2, RUMY1, RUMY2, RUMY3, SACK1D, SCIMP, SHANK1, SLC1A1, SPIB, ST20-MTHFS, SUGCT, SYT11, SYT17, TAT, TGM2, TUBB3, ZNF385B, ZNF695, ZNF726, ZNF730, ZNF850, ZNF90, ZYG11A

Column: 41375_2021_1263_MOESM3_ESM.xlsx-CC-Unnamed_1
Caption: PCs from MM patients taking the Gencode v27 annotation as reference [7]. We identified **1**  Supplemental data 1
Genes (32): ACKR3, BFSP2, BTNL9, C8orf89, CLEC17A, CNR2, DGKH, DNER, EBI3, GPR18, HIVEP3, IL10, IL1A, IL4I1, KLHL14, LTA, MARK1, MFHAS1, NLRP4, SCIMP, SERP2, SIGLEC10, SLC16A2, SLC1A1, SMCO4, SPIB, ST20-MTHFS, SYT11, TGM2, TUBB3, UBE2C, ZNF726

Column: 41375_2021_1263_MOESM3_ESM.xlsx-MEM-Unnamed_1
Caption: PCs from MM patients taking the Gencode v27 annotation as reference [7]. We identified **1**  Supplemental data 1
Genes (48): ACOT7, APOC2, ARHGEF39, BCL7A, CCR1, CCR7, CLNK, CNR2, CR1, CTLA4, CXCR3, DOK7, DSCC1, FUT7, GNLY, GPAM, GPR18, GPR34, GPR82, HCK, IL10, KIF4A, LDLRAD4, LFNG, MFHAS1, MOB3B, NCR3, P2RY11, PDCD1, PIK3R6, POC1A, RMI2, RUMY1, SCIMP, SESN3, SIGLEC10, SIGLEC6, SLA2, SLC37A2, SPIB, SYT11, TBX21, TGM2, TMEM273, TNFRSF1B, TNFSF12-TNFSF13, TUBB3, ZBED2

Column: 41375_2021_1263_MOESM3_ESM.xlsx-TPC-Unnamed_1
Caption: PCs from MM patients taking the Gencode v27 annotation as reference [7]. We identified **1**  Supplemental data 1
Genes (21): C4BPB, CCL25, CFAP20DC, COQ7, CRYL1, DQX1, DUSP22, FAM228B, GPER1, GPR155, IQSEC2, PRSS2, SDC1, SLC22A31, SLC35E2B, SPAG4, SPAG6, STK17B, THRSP, TSHZ2, TSPAN1

Column: 41375_2021_1263_MOESM3_ESM.xlsx-BMPC-Unnamed_1
Caption: PCs from MM patients taking the Gencode v27 annotation as reference [7]. We identified **1**  Supplemental data 1
Genes (83): ADM2, AMPD1, AMY2B, ANKRD53, ANKRD6, ARHGEF3, ARNT2, AZU1, BMP6, C5AR1, C5AR2, CABLES1, CCDC102A, CD14, CD36, CDH1, CDKN1C, CLEC12A, CLIC2, CREB3L4, CRYBG3, CTSG, CXCL2, DLEC1, DQX1, ECHDC3, EIF3C, EPHA10, F12, FAM174B, FES, FGF2, FPR1, GALNT11, GARNL3, GPRC5D, HAGHL, HRK, ITGA8, KCNH2, KIF19, KIF1B, KLF3, MB21D2, MERTK, MKX, MTSS1, MVK, NAV1, OBSCN, OPLAH, OSBPL5, OSR2, OVGP1, P3H4, PADI4, PARD3, PERP, PLA2G2D, PLXDC2, PPBP, PPCDC, PPP1R26, PYGL, RAB11FIP5, REEP6, RGL3, RHBDL1, RIN3, RNF207, RPS6KA6, RRAD, SLC2A10, SLC47A1, SLC4A1, SMOC1, STXBP5L, TIAM2, TMEM54, TUBB4A, WDFY3, ZNF790, ZSWIM5

Column: 41375_2021_1263_MOESM3_ESM.xlsx-MM-Unnamed_1
Caption: PCs from MM patients taking the Gencode v27 annotation as reference [7]. We identified **1**  Supplemental data 1
Genes (186): ABCD2, ABCG2, ACSM3, ACVR2A, ADGRB3, ADTRP, AKAP6, AMPD1, ANGPT1, ANO10, ARFGEF3, ARHGEF25, ARID5B, ATP10B, ATRN, ATXN7L1, B9D1, BHLHA15, BMP6, BMP8B, BTD, C3orf70, C4A, CALCRL, CAV1, CAV2, CCR2, CCSAP, CD200, CD276, CD28, CDH11, CDYL, CFH, CHMP4C, CHSY3, CISH, CLIC2, CNTN1, COL24A1, CPED1, CRYBG3, CRYZL2P-SEC16B, CST3, CTNNA2, CTSL, CTSW, CXCL12, CXXC4, CYB561, CYP2J2, DAB2IP, DCC, DEPP1, DEPTOR, DGKI, DKK1, DLC1, DMRT2, DNAAF1, DUSP26, EDNRB, EFEMP1, EIF4E3, ELOVL7, EPB41L1, EPHA6, EPHX1, ESRRG, EYS, FGF2, FHDC1, FNIP2, FOXP2, FRMPD4, FSTL1, GBA3, GMPR, GPNMB, GPR155, GPRC5D, HBD, HERC5, HEY2, HGF, IGF1, IGFBP3, IGFBP7, IL13RA1, IL5RA, ISLR, ITGA8, JUND, KCNMB2, KIF6, KIT, KLF2, KLF3, LAMP3, LAMP5, LIFR, LOC110384692, LPL, LRP11, LRP2BP, LRRN1, LUM, LZTS3, MAGEC1, MANSC1, MB21D2, MCF2L2, MDK, MERTK, MFAP3L, MID2, MINAR1, MKX, MOCOS, MYO5C, NAV2, NDNF, NFIL3, NLGN4X, NNMT, NRG2, NRG3, NXPE4, OAF, OCLN, PCDH18, PDK4, PDLIM3, PDZRN4, PERP, PLA2G4A, PLAAT3, PLCL1, PPARGC1A, PRDM5, PRG2, PTGS2, PTPRG, RAP1GAP2, RASSF8, RELL1, RIMS1, RNASE4, RORA, RRAGD, SATB2, SCN9A, SCNN1B, SCUBE1, SDC1, SEC16B, SH3BGRL2, SHISA2, SLC16A14, SLC40A1, SLC47A1, SLFN12L, SMAD1, SMOC1, SPAG4, STBD1, SV2C, SWT1, SYT1, TBC1D30, TFPI, TIMP2, TLCD4-RWDD3, TMEM45A, TMTC2, TNFAIP8, TRABD2A, TRAT1, TRIQK, TSPAN7, UBE2QL1, UGT2B17, UNC13B, VCAM1, YES1, ZFYVE9

Column: 41375_2021_1263_MOESM4_ESM.xlsx-APP-Unnamed_1
Caption: subsets and that it also correlated with epigenomic data (Fig. 1C, F, Supplemental data **2**)  Supplemental data 2
Genes (24): ARID5B, ATXN7L1, CCM2, CDK14, CDK6, CEP104, CFAP20DC, DCAKD, EPB41, FES, FOXN3, INPP5F, LIN54, MAGED1, MTMR1, MTSS1, NR3C1, OVGP1, PALM2AKAP2, RUBCN, TIAM2, TNFAIP8, ZNF587, ZNF790

Column: 41375_2021_1263_MOESM5_ESM.xlsx-SUMMARY-Unnamed_3
Caption: diagnosis. Following the AAP selection criteria defined by Demircioğlu et al. [5], we identified 15**3**  Supplemental data 3
Genes (17): ACSS1, ARPC5, BTN3A1, CAPZB, CD38, ENO1, HMGB2, MED4, NUDC, RBM8A, REEP5, RPL30, RPL34, RWDD1, SLAMF7, TIMM17A, TMEM248
